Gene lists read by software from the paper's tables and supplementary files (Rummagene). Names were converted to human gene symbols, whatever the organism studied; row order is not kept.

Genes (11): CXCL1 CXCL5 CCL3 IL6 CCL4 GAPDH CCL5 CXCL2 CCL11 CCL17 CCL2
Column: life-12-00857.nxml--Gene
Caption: amplified with SYBR Green PCR MasterMix. Mouse primer sequences for qRT-PCR are listed in **Table 1**  Primer sequences used in real-time PCR analysisTNF-αIL-6CCL2CCL3CCL4CCL5CCL11CCL17CXCL1CXCL2CXCL5GAPDH

Paper: PMC9225349
